Paper: PMC12341904
Gene lists read by software from the paper's tables and supplementary files (Rummagene). Names were converted to human gene symbols, whatever the organism studied; row order is not kept.

Column: supplementary_files_qfaf059.docx-1-Table_S2_Information_on_Active_Components_Corresponding_to_38_Core_Targets
Genes (38): TNF IL1B MMP9 IL10 PPARG ESR1 IFNG IL6 CAV1 CCND1 CD36 PRKCA TP53 EGF INS RELA CYCS EDN1 HIF1A ICAM1 CCL2 BDNF STAT3 NR3C1 PTGS2 AR SRC BCL2 EGFR AKT1 MAPK8 CASP3 CREB1 ERBB2 HMOX1 MAPK1 MYC CXCL8
